Gene lists read by software from the paper's tables and supplementary files (Rummagene). Names were converted to human gene symbols, whatever the organism studied; row order is not kept.

Genes (23): TGM2, SPTAN1, CALD1, THRAP3, ZNF185, PDIA4, KIF14, TMEM43, LIMA1, DBN1, SUN2, ANPEP, CTPS1, NT5E, PPP1R9B, FLNA, PML, BCLAF1, FN1, NCBP3, ACTN1, SON, SVIL
Column: cancers-17-00081.nxml-Table_1-Gene

Paper: PMC11720119
